Paper: PMC3278563
Source: Rummagene, which extracts columns of genes from supplementary tables. Genes are given as human symbols even where the study used another organism, and not in the table's order.

Column: v1.xml-Table_1-Disease
Genes (6): AIRE, BTK, WAS, CYBB, TNFRSF13B, SH2D1A
